Source: Rummagene, which extracts columns of genes from supplementary tables. Genes are given as human symbols even where the study used another organism, and not in the table's order.

Genes (25): FES, ICA1, DDX19B, ABTB3, HTRA4, LTBP1, CLU, LTBR, C11orf21, GCNT2, CBFA2T3, CTSZ, TM4SF1, GLYCTK, CTSC, HPS4, RUNX3, GPR21, CD38, PRDM11, SPI1, CLEC2D, AIFM2, LTA, SH2D3C
Column: 13148_2024_Article_1683.nxml-Table_2-Unnamed_7

Genes (28): RUNX3, HTRA4, AIRIM, LRRC27, FES, GLYCTK, CBFA2T3, LRMDA, ENOSF1, H2AC8, TNF, TRIM39-RPP21, LTBP1, LTA, CTSZ, GPR21, CDKL1, GCNT2, SPI1, AURKC, LHX6, LRAT, SH2D3C, TM4SF1, RPL14, CLEC2D, SLFN12, CLU
Column: 13148_2024_1683_MOESM1_ESM.xlsx-Table_1-Unnamed_7

Genes (8): RHOJ, RPL14, TAGAP, H2AC8, MUC4, LRRC27, GABRB3, NAPRT
Column: 13148_2024_1683_MOESM1_ESM.xlsx-Table_2-Unnamed_7

Genes (41): CLU, LRAT, SLFN12, KRTCAP3, CLEC2D, ENOSF1, LHX6, GOLGA3, TM4SF1, USP16, STRA6, CALHM3, MRPL32, DDR1, C1orf210, RHOJ, LAX1, AURKC, RANBP17, OSBPL9, RP1L1, TDRD9, KCNAB3, CDX1, LIME1, MKRN3, DIABLO, LTA, GPR21, ARSA, RUNX3, ABTB3, UPP1, CCDC180, PGBD5, UBASH3A, LGALS3BP, SPON1, TRIM39-RPP21, RHBDL2, CRNKL1
Column: 13148_2024_1683_MOESM1_ESM.xlsx-Table_3-Unnamed_7

Genes (344): DROSHA, SFMBT1, ZBTB33, KDM1A, DNMT3B, CHD1, EGR2, CCR5, ZNF121, SNAI1, RARG, IRF5, MYH11, KMT2A, JUND, HES1, RAG1, ARRB1, MCM7, KDM6B, RUNX3, IRF4, AFF4, FOXP1, HDAC6, POU3F2, RUNX1, PSMA7, ETS1, ZNF782, HJURP, FOXM1, SREBF2, IRF1, CHRM2, KLF7, GTF2B, JMJD1C, FOXR2, TCF7L1, ZNF382, DPF2, RELB, KAT5, CBX3, ZBTB4, MED1, TEAD1, ZNF154, EHF, POU5F1, ELL2, BRF2, YY1, TEAD2, H2AX, EED, NPAT, ZNF780A, PRKDC, GATA2, CBX1, SRSF3, FOXD3, ERCC2, MAZ, MEF2C, GATA3, CENPT, MAP1LC3A, MYB, MBD2, FOSL1, LMO2, SUZ12, ZNF749, KDM2B, RUNX1T1, PPARD, ZNF716, E2F1, STAT4, INO80, EBF1, LMNB1, SMARCE1, HOXA7, MAFG, NFE2L2, ATF1, NFKB1, MYOD1, NFIL3, HOXB7, SMAD2, HNF1A, CEBPZ, RAG2, ATF2, TCF7L2, POLR3D, BCL11A, INTS11, CDK8, MAFF, NUP98, SOX9, EZH2, BCL3, NCOA1, NR2F1, TFAP2A, TERF2, LMNA, PTPN11, HOXA9, TEAD4, ERG, SNRNP70, HP1BP3, SPI1, CEBPB, CD74, KDM5B, ZKSCAN3, ZSCAN2, ZNF311, RING1, ZNF777, ZNF184, CREBBP, JARID2, ZNF292, CREB1, TCF4, BCL6, ASCL1, MED12, PHF20, NR1H3, SMAD1, RXRA, ZNF224, FOXA2, ARID1A, CASZ1, NEUROG3, GLIS2, SF1, ZNF705G, TAL1, TFAM, PPARGC1A, DNMT1, MAX, EMSY, TP53, FOXP3, HEXIM1, TCF12, BACH1, NFE2, AFF1, NFIC, ZNF527, ZFX, KAT2A, HIRA, SMC1A, CENPC, POU2F2, LOXL1, REST, HSF2, FOS, VDR, COIL, STAT1, ZNF550, ZNF582, RCOR1, VEZF1, DDX5, AR, TBL1XR1, CEBPA, PMEL, PRDM9, H1-5, RBPJ, WDR5, ZBTB17, NR4A1, BRF1, CEBPG, DLX6, ZMYND11, CBX8, JUNB, DYRK1A, BHLHE40, MBOAT4, KDM4C, ETV1, PBX3, RUNX2, KAT2B, GRHL3, E2F4, ZNF737, FLI1, ZNF682, KLF16, ZMYM3, ZNF791, GATA1, MEIS1, REPIN1, ZNF564, STAT5B, TCF21, KDM5C, RAD21, YAP1, TFAP2C, SOX4, EBF3, BATF, NFYA, NR2F2, RELA, ZNF212, HSF1, LDB1, BRD4, PIAS4, ARNT, SOX2, KLF1, BRD3, OVOL2, OSR2, ZNF264, CBFB, NR2F6, ZNF239, SMARCC1, SNAPC2, TLX1, NANOG, HIF1A, ELF1, BDP1, MLLT3, NR5A2, SUPT5H, NOTCH1, BRD2, GRHL2, MTA3, EWSR1, H3-3A, ZNF799, HDAC2, PAX5, POU2F1, YBX1, RXRG, ZNF205, ZNF783, HNRNPL, CDK9, ZNF92, MAP2K1, ZZZ3, MEF2A, ZMYND8, MYC, SUMO1, EMX1, NR1H2, NFIA, LYL1, MBD3, ZNF235, MAPK1, CNOT3, PPARG, ZFP14, ARID1B, STAG1, ZNF706, TET2, TAF1, ZNF74, EGFR, SP1, STAT3, IKZF1, SMARCA4, TBXT, MLLT1, RARA, HES2, CBFA2T3, SOX10, WWTR1, FOXA1, PML, EP400, PAX8, ESR1, FOSL2, NR0B2, MAFK, KLF5, NEUROG2, MYBL2, ZNF641, EPAS1, HOXA13, SMAD3, PARP1, CTCFL, ZNF701, MITF, NR3C1, POLR3G, JUN, ZNF2, CTCF, ZNF33B, RNF2, ERCC6, PBX2, MSX2, ATF3, HDAC3, CBX7, NIPBL, CDK7, POLR3A, PROX1, POLR3GL
Column: 13148_2024_1683_MOESM3_ESM.xlsx-CTPP_vs_CTP-Transcription_Factor

Genes (270): GABPA, TBX21, ZNF341, MXI1, SMC1A, STAT5B, IKZF1, TEAD4, FOS, CBX8, ESR1, NR3C1, H2AZ1, DNMT3B, NEUROG2, TBXT, CEBPA, FEZF1, SSU72, MBD3, UBTF, ZNF239, ERCC6, ZBTB7A, AFF1, NFIC, ATF2, CTCF, CREB1, TAF1, CREBBP, SMN1, EGR3, KLF8, ZNF35, ELF1, FOXM1, PPARG, NR2F6, TCF12, STAT6, ATF1, SRC, SUPT5H, ZNF121, ZNF8, TAL1, SIX2, HDAC1, YY1, RBBP5, TBL1XR1, ZNF337, RUNX2, WT1, CNOT3, ARRB1, ZNF254, ZNF382, ZNF792, BRD4, NR1H2, PRPF4, ASH2L, ATF3, ZNF24, NRF1, ZNF516, MAZ, EGR1, KMT2A, VDR, EZH2, LYL1, IKZF2, MED12, NCAPG, GTF3A, NR1H3, TRIM24, BRD3, MYOD1, KLF1, TFAP2C, JUN, NELFA, TCF7, ETV1, TRIM28, HNF4A, PBX3, NFE2, ZNF639, TOP2B, SNRNP70, CTCFL, EBF3, KDM1A, EED, MED1, SMARCA4, FLI1, FOXA1, IRF1, RAG2, ASCL1, ZNF335, HNF4G, TCF7L1, KLF4, RCOR1, MAX, ALKBH3, GATA2, TP63, EMSY, ZNF582, ZNF280A, MCM7, ZNF600, MAFK, HIF1A, STAG1, USF1, ZMYND8, E2F3, AFF4, KDM4C, BCL3, ZNF366, DAXX, SMAD2, KDM2B, SMARCB1, TCF7L2, TTF1, MYC, BHLHE40, JUND, LMO2, CEBPD, BCL6, KMT2D, FOSL1, REPIN1, MYB, BCL11A, BANF1, CDK9, ZNF770, BATF, PML, TFAP4, SP2, E2F7, SRF, RXRG, NCAPG2, SMARCE1, JMJD1C, IRF5, FOSL2, NANOG, HIRA, ZNF692, ID3, ETV4, CENPC, CENPT, SNAI2, KLF9, GATA1, XRN2, CBX3, SIN3A, RAD21, ZNF687, ERG, NR5A2, JUNB, E2F1, CUX1, CDX2, GRHL2, ELF3, MITF, PPARGC1A, H1-5, NKX2-1, TLX1, PAF1, ZBTB49, PMEL, FOXA2, HEXIM1, SMAD3, ICE1, NR2C2, ETS1, GATA3, HDAC2, DPF2, NOTCH1, TFAP2A, NR2F1, NIPBL, HES2, SP7, CDK8, ZNF436, SP1, HSF1, RELA, KLF6, POU5F1, PIAS1, KDM5B, CHD2, ZBTB48, LARP7, ZNF143, CEBPB, SMAD1, OSR2, ZNF585B, HEY1, TCF21, SUZ12, ZNF682, TSHZ1, EZH1, PROX1, TRAF7, RUNX1, CDK7, NCOR1, GATA4, GATAD1, RPE, ZNF483, POLR3D, KMT2B, OVOL2, KLF11, SRSF3, CBFB, TP53, TBP, RNF2, HES1, GLIS1, INO80, HIC1, RUNX1T1, PHF8, NR2F2, ZNF18, PPARA, MBD2, POLB, SPI1, CRY1, ZEB2, NFAT5, EBF1, AR, PRKDC, KLF5, RELB, SUMO2
Column: 13148_2024_1683_MOESM3_ESM.xlsx-CPP_vs_CTP-Transcription_Factor

Genes (124): HOXA10, OAF, RECQL, LBHD1, LRAT, TNFAIP8, NFYC, TOP3B, CYTH1, MEF2D, ARGFX, COG7, EYA3, IL21R, ACOT4, RPS14, SKA2, DCAF17, SLC1A5, RTL4, TFRC, XRCC2, ZNF664, MTPN, GGACT, HILPDA, TXNRD1, KPNA5, RASGEF1B, MLLT3, H2AC8, NIPSNAP3A, FAM50B, PEAK1, PAX6, MORF4L2, SLC11A1, GALK2, ZFAND4, GTF2A1, CALB2, NMI, SAR1A, MTO1, CCDC14, AKT1S1, ABHD16A, TAL1, ZNF571, CSGALNACT2, MRTFA, FAM181B, RPL17, TAMM41, BCL2, MEX3B, C1orf115, CELF4, ARAP3, RFLNA, IPO7, EXOC1, GHITM, NCDN, CDHR5, SYS1, SOX2, DPF1, IL27RA, RPL14, TENT4A, PDCD1, STRA6, UBQLN1, SMG8, PIK3R5, MTUS1, GATA4, DHX29, CHMP3, H2AC12, SLAMF6, SLC30A6, ELOVL5, LRRC4C, FAM124A, ITCH, HYI, TCF4, MLC1, ADD3, SCML4, LAX1, MRPS33, KCNAB3, RAB27A, HLCS, RASAL1, SATB2, NEK1, GHR, RGS14, GPR12, RCAN2, ARHGAP20, ZNF143, TAF10, HMBOX1, CLPB, RAB43, EIF2AK2, MFSD11, HHLA2, FAM163B, PTPRG, DCPH1, EEF2, HACL2, GPRASP3, RASL10B, ZNF688, TBC1D30, PCDHB15, OTUB1
Column: 13148_2024_1683_MOESM4_ESM.xlsx-Filt_0_1_DOWN-gene

Genes (693): IQSEC2, ASAH2, GDNF, TECTB, CEP85, TSEN2, SYNE3, IL15, DRAM1, RNF125, SORBS2, ETFBKMT, LYST, LIN28A, LSP1, TMEM62, FFAR2, RNF182, HMG20A, BAZ2B, ZUP1, SELENBP1, SLC8A1, SLC11A1, PDE11A, SIAE, PALLD, GUK1, SLC25A18, DERA, GPR21, CLASP2, IFNE, SEMA6A, CPVL, ZBTB20, ZMIZ2, AMBRA1, GCNT2, WDFY4, NRCAM, AMER2, PKIB, C10orf105, FHL5, GCNA, AMELX, LYZ, FHL2, LIMCH1, LHPP, TANC1, LPAR6, FAM163B, PCDHB14, PGAP4, DALRD3, CPED1, OR10P1, OR1Q1, KCTD18, FBXO11, CORO1C, LUZP1, PCDHA2, ACSS2, CNTN1, OR12D3, LRRIQ3, AADACL3, ENPP3, PRICKLE2, CTDNEP1, RBM23, CYSTM1, ABCA1, CREB5, S1PR2, EDNRA, IPO8, ATP1A1, ACSM3, SMCO4, SGCD, MAS1L, EPDR1, MKLN1, ASGR2, SUCLG1, SLC17A2, ATP6V0A1, FCER1A, RABGAP1L, DCXR, SCOC, SIL1, ULK4, PIK3C3, NR1H3, TNRC6C, MPG, CNGA1, NRG3, ARHGAP27, SLC4A8, ARPP21, GEN1, MTMR3, SH3KBP1, SLC22A23, PTPRB, LGALS2, SOX5, AASS, FAM53A, CLDN14, RNF24, ST3GAL2, VIT, HOXA5, OR51M1, CCRL2, TEX46, TSGA13, PDK1, PER1, DRC10, PCBP2, PCNA, SDCBP, YWHAG, JUP, TCF12, UEVLD, ZNF713, GPR55, TAOK3, MARCHF8, ADA2, TSTD3P, ATXN1, TBXAS1, CENPM, CTBP2, AFTPH, CHML, PRKACB, PACSIN2, RAB27B, GC, KCTD4, MAP2, SCAI, DHRS4L2, SLC2A5, LTBP1, CEP68, CYSLTR2, FRMD6, ADAMTS14, FAM216B, TCIM, AMN, NXPE3, RAI14, IFT57, SNX25, PTGS1, LYPD6B, ELMO1, GAB2, COMT, GCNT1, SMR3B, LRRC8B, GRSF1, TREM1, RETREG1, SLC68A1, RASSF8, PNMA5, SYN1, ST3GAL4, SALL2, SIPA1L1, FGD3, SCRG1, PGLYRP4, RNH1, ABLIM1, PTPRD, SEMG1, MS4A14, ZNF365, ASB15, AVIL, DLG2, CTNNBIP1, ZFAND6, ELK3, STAMBPL1, NFYC, FYN, DYNAP, MLN, PCGF3, PAG1, OIT3, PRDM8, KIAA0232, CRYM, SHROOM3, TNK2, TMEM52B, DSTYK, MPPED1, SLCO1B1, OR4S1, SPHK2, VASH2, METTL24, EXOC7, ANKRD22, PCDHGA8, PIP5K1C, PIGT, ZNF22, HIVEP3, RAB5B, SLC35B3, ERMAP, ELANE, DNAJC18, APP, TMEM108, MNDA, TTC39B, TDRD15, ASH2L, GSN, OPTN, PPBP, CLDN12, COQ8B, DOK6, CLEC12A, DEFB119, FRK, ATP8B1, OR7D4, FAM169A, BIN2, HIPK3, P2RY10, ANGPT1, ID3, OCLN, NDNF, MS4A4A, SLC19A3, PRR16, EYA2, CDKN1C, AIM2, BTF3L4, ACOT7, SLC25A40, SLC37A4, CCL1, CCDC149, SMARCA2, BMPR1B, TCN1, FAM53C, DCAF4L1, SMC6, GPD2, IFIT3, LTC4S, CNTRL, PTEN, TMEM248, CDH5, HOXB3, FLRT2, CDH9, ESD, LTB4R, ADCY6, MDH2, ACSL1, PILRA, PRTN3, SLC22A5, KRTAP19-5, HRH1, MACC1, IL21R, CSTA, MGP, NCKAP5, ACOT11, MSRB3, OR14A16, VAMP1, DPH6, WDFY3, SLC37A3, ACACA, ANKRD1, B3GLCT, CPOX, CLU, PROSER2, CHUK, LARP7, NRG4, BMAL1, ANXA1, ADARB1, CPNE6, PHACTR4, MIP, SIRT5, TTLL10, GPR84, PPARA, CTSZ, FOXJ3, CATSPERB, MRTFA, LPAR3, ESR1, GNG7, AKNA, BID, FAM186B, CYP4F11, CCNB1IP1, TOR1AIP2, PRLH, PTRH2, PLCH1, CCDC54, C1QTNF9, CTNNBL1, GNAL, PROM1, CLGN, ADGRE1, SPI1, TRIQK, EIF4G3, CRPPA, SLC16A7, ENTPD1, C1orf54, KDM2B, OOSP2, SNX21, AGPAT1, NGF, RAI1, POU2F1, RFX2, COQ8A, BICRA, SMIM11, NRF1, ZNF438, FGR, FRYL, LDLRAD2, CXXC5, LAMA4, MAEL, HHLA2, TEC, RARRES2, ZNF445, A1CF, MTX1, HTR4, MARCHF11, CTNND1, ANAPC5, TRIM24, WNT5B, FNDC3A, CHRM2, OGDH, DPY19L3, LPGAT1, ZBED4, GFPT2, LMO1, PIGY, GAPDHS, ARSA, C2CD4A, FPGS, MLIP, C5AR2, TM4SF1, PDE4D, GAS7, TNFAIP8, GYG1, ZFAT, OSGIN2, NLRC4, ZHX2, OR5V1, SPATS2L, SH3BP4, SPRY1, ART3, ZNF516, DOC2B, BACH1, CRHR1, HTRA4, ACSL5, VPS37C, ARHGAP19, FCRLB, NOD1, RREB1, SERPINB2, PLA2G4A, EPB41, NHSL1, ANXA6, TP63, RUNX1, HAO2, TNN, ARIH2, TMEM35A, BLNK, RARG, HSPA1B, BCORL1, SLC25A51, CALB1, GALNT6, SLC20A2, CLOCK, SLC2A9, RNASE12, DENND1B, IFITM10, PPP1R12B, DTNA, RAPGEF3, CDHR2, GLB1L, BORCS6, MARCHF7, NOP58, PTTG1, LIMK2, MBOAT4, IL20RB, IKZF5, GBE1, MYH9, FAM20B, SIPA1L3, ZMYND11, ENOX2, NACC2, ICA1L, AGPAT4, FILIP1L, SLF2, ZC3H11A, SENP8, HCRTR2, DAPL1, FGB, SEMA5A, RAB11FIP3, OR5D18, MEF2C, TSC1, TRAPPC9, PKP4, AGTR1, KATNAL1, CYRIA, FER, CFAP61, STARD13, SMAD2, DLK1, ICAM2, ATP8B4, UPP1, KIF5B, ZNF559, C1QTNF3, LDLRAP1, TNIP3, OR6N1, BRD4, TRIP12, KBTBD12, SPATS1, NCK1, OSBPL6, OR8U8, GOT2, ATG13, ACO1, IQCE, GRAP2, PTPN1, CLRN1, SYS1, CBFA2T3, ATP6V1A, CHD6, OR7D2, PLEKHG3, SNX10, SEC22B, TCF4, INPP4B, TRIM50, RBM47, ST3GAL6, NIPBL, SUCO, IRF5, FUT4, LRP5, DCDC2, LHFPL2, SCN1A, PLEKHA6, SNAP23, CCDC122, PRL, ETFDH, ERG, AGR2, TENM1, SYT14, DNAJC5, SLC25A30, HSF2, STYK1, TMCC1, CSF3R, ADAMDEC1, KANK1, LAX1, KRTAP23-1, RASGRP1, KANK4, CLCN3, SGO2, BACH2, NLGN1, PTPN13, RAD51B, BABAM2, SYNJ2BP-COX16, SNTG1, MAP7D2, UNC13D, CAP1, SPRED2, CTNNA3, NR1I2, CECR2, RBFOX1, ABI2, NDUFS2, RERE, RPS20, HGSNAT, BCL2L15, NCOA2, SGK3, ZP3, TAX1BP1, DBT, KCNJ16, SP1, OR52N2, TNS3, GFI1, DEFA4, GORAB, CASP8, NTNG2, TXNRD1, KIF24, FXR1, SGK2, SRC, DUSP14, ITGBL1, CPT1A, CD302, NBEA, HERC4, GAPVD1, GTF2H1, H1-0, UIMC1, CCDC60, CDYL, ATXN7, PXK, ALKBH2, TET2, TFDP2, ZYG11A, DSE, PDE2A, ZSCAN9, PIRT, DPF3, PPP6R3, NFIX, ADNP, DYDC2, CP, OAS3, EPHB6, EXOC2, MGST1, FBXO34, IL33R, CHRM3, ACOX2, CCNDBP1, SH3BP2, CALHM4, DCAF8L2, NUP50, FES, ZMIZ1, TAS2R16, LGALS3, TAS2R1, LCT, CHCHD7, MS4A3, PRDM2, ASB17, C1orf216, WDR89, NOL4L, VGLL4, CTNNA1, RPH3AL, AP1B1, PPP2R2B, SPARC, BMF, NR1H4, BEX5, MTIF2, MORC3, IBSP, IVD, POU5F1B, PRR27, ARHGAP24, ATP6V0A2, OR6C75, CAB39L, ENAM, SERPINB7, SRPX2, FAM107B, PPDPFL, ADGRG7, CATSPER4, PRKAR1B, DPPA4, OR6B3, ANKRD17, CCR6, BTNL8, NARF, DDX4, DTNB, ZBTB7B
Column: 13148_2024_1683_MOESM4_ESM.xlsx-Filt_0_1_UP-gene

Genes (25): DLGAP2, CYFIP1, FGFRL1, KAT6B, TMEM108, STARD13, MOG, BCORL1, AK2, ATXN1, SLC5A7, GREB1, EXOC7, RPS9, SELENBP1, EYA3, SNTG1, FOXN3, CTBP2, CDC42EP3, TTR, FAM171A2, SLC37A3, HS3ST3A1, EXOC2
Column: 13148_2024_1683_MOESM5_ESM.pdf-0-Unnamed_3

Genes (183): TAL1, GATA4, ETV4, HIF1A, SMAD3, OTX2, TCF4, NFE2L2, HNF1B, TBXT, CTRL, CEBPA, AR, SP3, SOX2, LOXL1, GATA6, FOSL2, HOXC9, LHX2, MLLT3, LYL1, JUND, ZNF318, PAX2, VDR, DNMT1, MEF2B, BATF, TERF1, RAD21, RBL2, CEBPB, BCL11A, MBOAT4, MEIS1, TCF7L1, IRF5, MCM3, ZBTB17, PPARD, CBX3, CDK9, MTA3, PBX3, KDM2B, MYNN, RXRG, POU5F1, FLI1, DLX2, SCML2, MAML3, HDAC1, BCL11B, AFF4, SMARCC1, ZNF561, HDAC3, MITF, KDM3A, CHAMP1, NCAPG, PDX1, CEBPZ, SMAD1, TCF12, ZKSCAN2, MYOG, PARP1, ZNF480, AGO1, HDGF, MAFF, ZNF334, ZNF792, ZNF570, MYC, DPF1, MYBL2, CREB1, BACH1, LIN9, NIPBL, SMARCE1, IRF1, MAFK, NANOG, PIAS1, AFF1, SUMO2, CEBPG, TP53, IRF2, SMC1A, CNOT3, LMNA, TP63, CBX7, JARID2, ID2, HOXB13, TDRD3, HSF2, JUN, ERCC2, SETDB1, HOXB7, ZNF540, ZBTB48, FOXO4, MLLT1, HSF1, ZNF30, BMI1, TRIM28, CTCF, MAFG, ZNF483, OVOL2, FOXA1, OLFM2, GLIS2, KMT2A, ZNF492, SATB1, ARRB1, ZNF154, RELA, NR3C1, PRDM1, MSX2, SFMBT1, SSU72, ATF4, GATA2, ISL1, EBF3, DUX4, DPF2, CDX2, MYH11, SPI1, RNF2, DNMT3A, KDM1A, PSMA7, STAG1, SMARCA4, PRKDC, STAT4, ERG, MEF2C, ZFP57, LMNB1, DDX5, FOXM1, PML, MEIS2, MED1, MAP1LC3A, ZIM3, CASZ1, TEAD1, FOXA2, PPARG, PAX8, RUNX1, GATA3, ZNF212, YAP1, ESR1, LMO2, NFE2L1, BRD4, SMARCB1, HEXIM1, H2AX, FOS, ASH2L, HES1, NKX3-1, GATA1
Column: 13148_2024_1683_MOESM6_ESM.xlsx-TF_CTPP_to_CTP-Transcription_Factor

Genes (132): ATF4, NANOG, GATA6, JDP2, RAD21, TOP1, SUPT20H, NIPBL, ZNF417, POU2F2, CDX2, RELA, SMAD4, DDX11, STAT3, CENPT, H1-5, MYC, CALU, MITF, TEAD1, HOXB13, MEF2B, PAX8, ID3, H3-3A, HES2, GATA1, HSF1, ESR1, CEBPG, SCRT1, PBX2, PRDM6, CHD8, RBPJ, TCF21, TCF4, CEBPB, SIRT3, LCOR, LHX2, SMARCA4, TP73, NFE2L1, EBF3, TCF7L2, ISL1, SP140, LMNA, CTCF, JUND, SMAD3, DUX4, HES1, NEUROG2, FOXA2, CTRL, ZNF25, FOS, SMAD2, CDCA2, TERT, CHRM2, PIAS1, BATF3, KDM1A, FLI1, BCL11A, ZNF354A, JUNB, ZBTB48, OTX2, CCNT1, RCOR1, GRHL3, TFAM, TCF7, NFE2L2, ZNF701, ZNF169, IL1B, PGR, CDK9, BRD4, MAML3, CUX1, JUN, BMI1, FOSL1, SOX2, ZNF335, HNF4G, ZNF143, ATF2, EPAS1, GATA2, FOSL2, HNF1B, TRIM28, ATF3, ZNF792, TAL1, E2F7, LMNB1, AR, ZNF239, YAP1, HIRA, ZNF674, FOXA1, STAT5A, ERG, LYL1, ZNF669, DKK1, RUNX1T1, NR3C1, BANF1, SMARCC1, SOX4, GATA4, GATA3, AFF1, CENPC, PBX3, ZNF540, SUMO1, ZNF492, ZNF808, TBXT, LEF1
Column: 13148_2024_1683_MOESM6_ESM.xlsx-TF_CPP_to_CTP-Transcription_Factor

Genes (32): CREB5, CHUK, DSTYK, ANGPT1, CNGA1, NRG3, ACSL1, PTGS1, PDE11A, ACACA, CTNNA1, AIM2, ABCA1, CLDN12, GDNF, MAP2, GBE1, APP, ADGRE1, ADCY6, ACO1, FGB, CPT1A, CYSLTR2, FES, CASP8, BID, AGPAT1, ACOT11, CDH5, GOT2, EDNRA
Column: 13148_2024_1683_MOESM7_ESM.xlsx-Hypermethylated-Molecules

Genes (41): NR1I2, MDH2, COMT, GNAL, FGR, ADGRE1, CLDN14, ADGRG7, ELK3, CLDN12, BMAL1, FER, CHUK, CASP8, ADCY6, ANAPC5, CTNND1, TBXAS1, ATP8B1, ACSS2, CATSPER4, PIK3C3, ACSL5, BMPR1B, CHRM2, PDE2A, CDH9, AGTR1, DSTYK, ACACA, NGF, BID, NRG4, AP1B1, CREB5, FYN, LTB4R, GYG1, ACOT7, AGPAT4, CHRM3
Column: 13148_2024_1683_MOESM7_ESM.xlsx-Hypermethylated-Unnamed_4

Genes (40): CREB5, PRKACB, NLRC4, FER, GNG7, FCER1A, CPT1A, BMPR1B, CATSPER4, PPARA, LPGAT1, ESR1, CNGA1, CHUK, GNAL, LIMK2, CHRM3, FES, CTBP2, PDE4D, CDH5, AGTR1, GDNF, CLDN14, FRK, EPHB6, CLU, PPP2R2B, PIK3C3, APP, OGDH, CTNNA1, CDKN1C, LTC4S, DBT, ADGRG7, PDK1, CHRM2, ACSL1, CLCN3
Column: 13148_2024_1683_MOESM7_ESM.xlsx-Hypermethylated-Unnamed_5

Genes (37): LPGAT1, CTBP2, NGF, SUCLG1, CTNNA1, CASP8, FYN, C5AR2, EPB41, CNGA1, PRKACB, PRKAR1B, AP1B1, GNG7, FES, FRMD6, GC, PTEN, PDE11A, CHRM3, CLOCK, CREB5, CDH9, ACSL5, SMAD2, PLA2G4A, TSEN2, CPT1A, LPAR6, PIK3C3, AGTR1, LPAR3, ESR1, GNAL, FGR, PDE4D, BMAL1
Column: 13148_2024_1683_MOESM7_ESM.xlsx-Hypermethylated-Unnamed_6

Genes (35): FGR, FRK, C5AR2, CRHR1, PTGS1, JUP, CREB5, GPR55, PDE2A, IL33R, IL15, ATG13, CLASP2, LIMK2, CCR6, LRRC8B, BMPR1B, PTEN, FYN, CTNNA1, EIF4G3, CNGA1, LPAR6, GNAL, DBT, GNG7, MBOAT4, GOT2, FCER1A, PIK3C3, MYH9, SP1, PRKAR1B, CTNNA3, TCF4
Column: 13148_2024_1683_MOESM7_ESM.xlsx-Hypermethylated-Unnamed_7

Paper: PMC11193236 (part 1 of 2)
